Gene lists read by software from the paper's tables and supplementary files (Rummagene). Names were converted to human gene symbols, whatever the organism studied; row order is not kept.

Genes (4): RAG2, JAK3, RAG1, BCR
Column: emss-69497.nxml--Diagnosis
Caption: the ILC analysis, with mild myeloablation or no myeloablation in all but one (P4) (**Table 2**)  Clinical characteristics of patientsTissuesγCJAK3RAG-1ALLSAAAMLRAG1RAG2

Genes (9): C9, C4A, C7, C12orf57, C3, SUPT20H, C6, C2, C5
Column: emss-69497.pdf-1-Unnamed_0

Genes (6): C4A, C5, C3, C6, C2, C7
Column: emss-69497.pdf-3-Unnamed_0

Paper: PMC5074366
